Paper: PMC7574484
Gene lists read by software from the paper's tables and supplementary files (Rummagene). Names were converted to human gene symbols, whatever the organism studied; row order is not kept.

Column: 13071_2020_Article_4402.nxml--Coding_name
Caption: in methanol. The methanolic extract (MeOH) was concentrated under reduced pressure and lyophilized, obtaining 4.**1**  Fractions from EtOAc column fractionationF1F2F3F4F5F6F7F8F9
Genes (7): F9, F7, F2, ATP5PF, F8, F3, F5
